Paper: PMC7388534
Gene lists read by software from the paper's tables and supplementary files (Rummagene). Names were converted to human gene symbols, whatever the organism studied; row order is not kept.

Column: 12935_2020_Article_1438.nxml--Gene
Caption: (V-Myb avian myeloblastosis viral oncogene homolog-like 2) gene in our patient tumor sample (Table **3**)  Identification of novel mutations in the patient tumor by using whole-exome sequencingSFMBT1ETV5CORINFSTL5SNRNP48ADAMTSL2SFMBT2MRGPRX2ARHGEF25DTX3SRRM4HCAR1RGMATMEM132EMYBL2
Genes (15): SFMBT2, SNRNP48, DTX3, RGMA, ETV5, CORIN, FSTL5, TMEM132E, HCAR1, ARHGEF25, ADAMTSL2, MRGPRX2, SRRM4, SFMBT1, MYBL2
